Paper: PMC7570546
Gene lists read by software from the paper's tables and supplementary files (Rummagene). Names were converted to human gene symbols, whatever the organism studied; row order is not kept.

Column: molecules-25-04330.nxml--Code
Caption: for F3 and F7 and their polydispersity index values ranged from 0.11 to 0.22 (**Table 13**)  Composition and physical characteristics of the naringenin-loaded elastic liposomesF1F2F3F4F5F6F7F8F9
Genes (7): F7, ATP5PF, F5, F2, F9, F3, F8
